Paper: PMC1175989
Gene lists read by software from the paper's tables and supplementary files (Rummagene). Names were converted to human gene symbols, whatever the organism studied; row order is not kept.

Column: gb-2005-6-7-r58.nxml--Gene_symbol
Caption: For the fourth feature, we considered functional protein domains using the Pfam database [**2**]  RefSeq transcripts with an exon skipping splice form that puts together a new Pfam domainnaPRSS25FOSL2PQBP1MRPL27PLEKHB1TRUB2
Genes (6): FOSL2, HTRA2, MRPL27, PLEKHB1, PQBP1, TRUB2
